Paper: PMC10298360
Gene lists read by software from the paper's tables and supplementary files (Rummagene). Names were converted to human gene symbols, whatever the organism studied; row order is not kept.

Column: ijms-24-09904.pdf-2-Gene
Genes (10): CCL2, CXCL1, CXCL5, ETV2, GJA1, IL6, KLF4, MMP13, MMP2, MMP9
